Paper: PMC8172013
Gene lists read by software from the paper's tables and supplementary files (Rummagene). Names were converted to human gene symbols, whatever the organism studied; row order is not kept.

Column: jm0c01974.nxml--molecular_target
Caption: Wnt pathway that have progressed to clinical trials will be briefly discussed for comparison (**Tables 1**)  Selected Small Molecule Tools Targeting Wnt Pathway ComponentsCBPPorcupineTNKS1/2DVL3FZD8FZD7LRP6sFRP-1DKK1Notum
Genes (6): DKK1, DVL3, FZD7, FZD8, LRP6, SFRP1
